Gene lists read by software from the paper's tables and supplementary files (Rummagene). Names were converted to human gene symbols, whatever the organism studied; row order is not kept.

Genes (333): MYOF, QSER1, JAK1, DAGLB, RBM33, GANAB, RGS5, CROCC, FCHO2, CCN2, PPM1G, GTF2H1, METTL3, TRERF1, PREX1, HMG20A, ZNFX1, RBM39, PHC3, ZEB1, POFUT3, BMAL2, CDYL2, QSOX1, KMT2D, RHBDD1, EZH1, ZDHHC5, MYO9B, ARHGAP10, AKAP12, SEMA4B, SLC25A26, GREB1L, ABL1, KCNMA1, MAP3K13, CREBBP, SBNO2, TBCD, UBQLN1, ZBTB44, MYH9, ANKRD1, LIFR, UGGT2, RNASEH2A, CDK5RAP2, ASH1L, SPAG16, NFIB, ARSB, SYNJ2, PCMTD1, EIF2B5, TRAPPC10, PRKCA, SLC15A4, SCARF1, TUT7, SLC4A7, YWHAG, PSMC3, ZYX, GSPT1, TFDP1, ZNF248, SMARCC1, HNRNPA2B1, ZNF521, WNK1, OGA, NCOR2, TMA16, EML1, PCCA, SMURF2, KIAA1549L, EEA1, DHX34, EVC2, ZNF124, ATXN1, CDCP1, ATG16L1, UBE2J2, BAG6, TSPAN12, ATM, SLC9A8, ERC1, AASDHPPT, WWC3, TTLL5, DDX46, ATP5IF1, PATL1, ITPR2, ASXL1, KIF20B, EXTL3, CARD6, ZUP1, BICD1, ARIH1, MYL12A, NAV2, SETD7, PHACTR4, SH3KBP1, DPAGT1, FN1, CAMSAP1, RAPGEF5, RAPGEFL1, CRYL1, BMI1, GNB1, APBB2, CCDC66, PUS7, ZNF608, UBAP1, SMU1, PPP2R2A, GFPT1, TNPO2, TRAF3, KLHL5, CSNK1E, PPP6R3, P4HB, QRICH2, NFATC1, EFEMP1, USP31, LDLRAD3, UBE3C, CUL4B, CD93, HOMER1, BDP1, EIF4G3, MBOAT7, GON4L, OXCT1, HECW2, PRRC2B, CORO1C, MINAR1, SBF2, PDK1, ARHGAP35, CYB5A, CDNF, AFDN, RABGAP1L, TBC1D20, ZNF567, EPHB2, MEX3D, LAMC1, PTPN4, POLD1, TAF1, SPECC1, DDB2, TRIO, PTP4A2, CAST, EIF2AK1, PHF20, KIAA2013, FNDC3B, RPS6KA3, IARS1, PGAP1, TSC2, TIMELESS, HHIP, IPO5, FUT8, ZMPSTE24, FAM193B, USP39, IBTK, UBC, AFG3L2, TNIK, HPS4, BRWD1, GABPB1, ARPC1B, PCMT1, MAN1A2, AMOTL1, CD44, AMZ1, ETNK1, ARCN1, HLA-C, HIPK2, TGFBI, ANKRD17, PLXNA2, DCAF5, THBS1, CDH5, VEPH1, ITGA6, BCAT1, FGD4, FNBP4, ELOA, DNAJC17, NEMF, APP, SENP7, GRIPAP1, CSGALNACT2, ASAP1, PLEKHM1, TFAP4, PLD3, CDC42BPA, SMARCA5, UBR5, SMAD2, SIRT6, ECPAS, CCDC126, NUDC, DENND5A, MARK4, PPP4R1, LMTK2, WASL, SIPA1L3, ADAMTS9, MDM2, TK2, NEK1, USP3, ZFHX3, HPS5, SERPINH1, CREM, LMO7, PTTG1IP, SH2B3, AHNAK, SEC24A, HERC4, SEC23A, BRAF, CEP192, SLC8A1, MYZAP, EIF3A, CPLANE1, AGO3, SPATA20, RBM4, RNF123, ITGB5, TANC1, FOXK2, NFIC, SELENOW, TEK, NRAS, VPS13D, TXNRD1, ANKRD36, FLVCR1, PTPN14, TIMM23, CFL1, ODAD2, MEF2C, MCTP2, EXOC6B, MACF1, GPX4, RGS3, TACC1, SLC38A9, BNC2, KLHL24, ATP6V1B2, DAB2IP, VGLL3, ABCC1, NSD2, ESYT2, MIER1, SGK1, ZMYND8, WDHD1, AGPS, LAMB1, TRIM33, LAMA4, STIMATE-MUSTN1, PHF21A, SGMS2, TRIM2, HIVEP3, TBC1D1, HTT, LRCH1, ZNF487, DLG1, EED, SLC38A2, TMEM68, SCAP, TSGA10, SNX25, NYNRIN, LARP1, RBM23, DCBLD2, MED13L, CCDC102A, RNF168, CELF1, GPATCH2L, CRIM1, CTNNA1, SEC62, NSD1, PHF7
Column: 18_2022_4602_MOESM2_ESM.xlsx-up_HUVEC-HUR_RIP_vs_HUVEC-HUR_I-Unnamed_14
Caption: Supplementary file2 (XLSX 61 kb)

Paper: PMC9729135
